Gene lists read by software from the paper's tables and supplementary files (Rummagene). Names were converted to human gene symbols, whatever the organism studied; row order is not kept.

Genes (5): ALG3, ASPM, ATR, BLM, CDKN3
Column: 41598_2018_Article_29848.nxml--Mode

Paper: PMC6095931
